Gene lists read by software from the paper's tables and supplementary files (Rummagene). Names were converted to human gene symbols, whatever the organism studied; row order is not kept.

Genes (2203): WFDC2, COPS5, SLC35B4, KLHL20, F2, BANF1, RARRES2, AP1S1, GSTP1, GSS, KLF7, COX14, MGST2, PAPOLG, PNRC1, CHAF1A, C4orf46, CDK5RAP1, NDUFA11, PPID, BEND2, FBXO7, CANX, SPO11, KDM5B, NDUFA1, MEIS1, SHCBP1L, OTUD6A, SAMD4B, ZDHHC4, DGKB, PSMB10, NELFE, MCRS1, PLAAT3, TMEM175, CCT7, TOR1AIP1, POLR2L, PHLDB1, ENO1, PTGR1, CENPH, CRTAP, NIN, PHPT1, MYH15, NDRG4, EEF1B2, WASHC2C, TIMELESS, GEMIN7, FIP1L1, RTN3, NANOS3, TMSB15A, HVCN1, HSD17B11, ARAP2, GUSB, PLK2, SKIC8, CTBP2, MAP1S, BUB1, NUCLEOLIN, HPRT1, LIG1, CCDC122, RPL38, HMGN2, PDE4D, RPL23, ZNF207, VCX, GPS1, BDP1, FBXL5, UBE2E2, PSME1, ASH2L, RPL32, CHD7, HINFP, SHD, PUM3, CSE1L, ATP5ME, ZMYM5, UIMC1, LEAP2, SLMAP, NECAB1, AP3M2, H2AC25, CHRNA3, PSMB3, RBM17, CCDC150, COX6A1, RIMKLB, OAZ1, RGS2, RNASEH2C, TEDC2, FCHO1, AKIRIN1, IMPDH1, FBLN2, ENAH, PON1, VCX3A, CST3, HOXA5, PCSK5, RTCB, WDR3, MAPRE1, LYPD4, USP12, SKAP1, SNTB2, UPF2, MED16, EMC2, SRD5A3, IL23A, PAN2, GALNS, NEK3, PPCS, FBLN1, TCL1A, ABHD12B, BRME1, SUMO2, ARHGAP20, U2AF1, WDFY1, MOCS2, U2SURP, TEFM, SHISA9, CREB3L4, SKAP2, LCMT1, CRPPA, NUDT1, CCDC171, RBP1, EEF1G, MEIOC, ZWINT, SOHLH1, USP9X, PLEKHB2, TBCC, FKBP4, C11orf65, SF3A3, GABBR2, TMTC4, DPP3, LSM10, CCNB3, CDCA3, ENKUR, ATG7, RNPEP, NUP210L, SIMC1, VCX2, CETN3, ATF2, NCAPG, BBS9, PPP1CA, OTUB1, CALB2, DBN1, RPL3, FTL, ELOF1, POLR1C, LAD1, ARG2, CFAP68, RNF8, MCM7, FGFR3, MTUS1, CFAP36, RHNO1, RPS4X, GCDH, RAPH1, CDC42, OSER1, DPM3, GALNT3, HSD17B12, RPL7A, ANLN, NBPF8, MAPT, PECAM1, BOP1, TUBB8, AARS1, C11orf58, GFUS, CAPZB, EIF4EBP2, MORN2, BRD3, FAT1, CSMD1, TRAPPC6A, NKAP, ZCCHC7, SLCO3A1, MYO10, ILF2, LSG1, CCDC158, MACROH2A2, ZYX, GTF3C3, RPL9, PRELID1, BEND4, IFT122, CCNA2, VAT1, POMC, VCX3B, SEPTIN6, ATP2C2, TRAPPC8, PRDX1, PEG10, CCDC7, RNH1, SPIN1, TTC39A, REEP6, UBAP2, ABLIM1, RPL36A, KCNK9, PRPF40A, AK9, EIF3I, ZNF546, AUNIP, ARHGAP9, ATP5MF, SERPINI1, MRPS16, SLC25A4, OSBPL8, NOP10, ANKRD27, ALDOA, GAB2, CCNB1, TMEM243, GPX1, TGIF1, DNAJC9, INTS14, SPINT2, NDEL1, GABPB2, CBX8, KIF18A, CIPC, HID1, NPC2, SERPINF1, WDR31, RTRAF, HSPH1, RPA1, RARB, PRKD2, ARFGAP3, UHRF1, EMB, HAUS1, SNRPD2, APLP1, CSPP1, UFD1, PLS3, HYDIN, RPS6, VGLL4, KDM4D, PPIP5K2, PARP8, COPS6, PAIP2, TOMM34, PPDPF, MRPS31, DLX5, TAX1BP1, UNKL, MEIKIN, FAM229B, GLE1, RPL28, DNM2, AFAP1, RIIAD1, DNALI1, ZFAND2A, COLEC11, EID3, ARL4A, MGAT5, SFI1, PIH1D1, SCML2, GNAS, ADI1, HAUS7, TERB1, ARHGAP15, BABAM1, BUD23, RPS29, RNF19B, PSAP, MPHOSPH10, MIER1, TUBA4B, SPRING1, CKLF, CIP2A, SLC35A1, MGRN1, MAJIN, MFGE8, JKAMP, ZP2, TASOR, APOC1, SGMS2, TIMM17A, ATXN10, MNS1, ABHD3, SLC25A1, RACGAP1, TECR, MAN1C1, GNB2, ADCY9, LMO3, CDC42SE2, SUCLG2, MYCBP2, ZNF99, ZNF770, KASH5, PSMB2, AHSA1, FBXO47, SDC2, RASL10A, HERPUD1, IFT25, TKT, ACTG2, ANXA6, IFT81, LGALS3, NUDT15, CHRNA7, CNNM3, IFT56, TMF1, DPPA5, SHTN1, TEX19, SENP5, RNF182, EPB41L5, ARPP19, RASGRF1, EIF1, PTBP2, RPN2, SEPTIN10, LRRC40, KRT18, TBC1D17, POLR2A, AIF1L, RPLP2, CAND2, TEX264, HAP1, TIMM13, PHTF1, IER2, XRCC6, ARPC5, MYO5B, TSTD1, CPSF3, LHB, MFSD6, ZNF737, PHACTR3, SIGLEC10, CARF, C18orf63, APOO, SNRPD3, KDM1B, PAIP1, BCAP29, SUDS3, DECR1, ZNF593, BCAS2, C9orf78, DYDC2, SAMD12, BIN3, RPL36, COMMD3, TMEM160, RBBP8, PITRM1, LY6E, POLRMT, UBXN4, CUX1, PHYKPL, LRRC49, ANAPC7, E2F1, PAK2, FAM228B, H2AC8, HORMAD2, PCMT1, PRIM1, ATP11C, DPPA3, FAM120C, LAMTOR2, KLHL24, NPM2, ITIH2, SERPINE2, CCPG1, ARGLU1, ZNF766, PPIL1, VAMP5, TMEM163, YWHAB, MLEC, WIPF3, PFKL, CNTD1, POLD1, H2AJ, CPVL, NOL7, PPIL6, HSPE1, NME3, PLEKHJ1, GPATCH11, MYL6, PTPN21, BAZ2B, CHRAC1, RNF216, TEX15, MAD2L1, SUGP2, MAP4, JAZF1, SLC25A3, CFAP70, SARDH, NLRP14, EIF1B, ESRP1, CTSB, GLO1, ATP8A1, SET, YEATS4, RPL13, C2orf81, P4HB, TLK1, PPT1, BRK1, ERGIC3, DHCR24, SNX2, C5orf34, IFIH1, SLC44A2, DNAJB13, PDPN, PDIK1L, PIGT, SLCO4A1, PRDX5, ANP32B, RAD51AP2, AASS, KLHL35, LLGL2, ESCO1, SDHA, DRAP1, CYSTM1, ATOX1, MKKS, DNAJA4, CIAO2B, GCSH, RCC1, RSU1, TPI1, DKC1, GPHRB, RFTN1, IFI27L1, ERI3, CUTC, DSN1, LYPLA2, ATP6V1H, TMEM101, NDUFS5, TCHP, PRDX6, CEP41, CNN3, SCARB1, SAR1B, HERC6, CRIP1, MGMT, MAL2, ACAT1, PCCB, RHOA, TEX12, PLEK2, POLR2E, REEP1, ACER3, CSTF3, MYOM2, SPDL1, HNRNPA1, GPBP1, ATP5PB, CCDC73, MDH1B, RPL37A, WASL, MUC20, CDKN2C, ZNF883, VAMP8, DARS1, SQOR, PABPC4, TUBB, ATRX, GLRX3, YTHDF2, SPDYA, DRG2, H1-0, PADI6, INPPL1, FSTL4, SNX6, ESD, SELENOM, CNRIP1, SMC3, PGR, ZIC4, VIRMA, METTL9, PCGF3, TXNRD1, RFESD, ABCC1, HACD3, BOC, TOB1, CAPZA2, RPL10L, BBS4, PJA2, CCBE1, ZNF83, SRPK2, FLYWCH1, ATP6V1G1, TMEM120A, LDHAL6A, CCNDBP1, SETD3, GTF3A, AVEN, KIT, C17orf75, MOB1A, TIPIN, CIAPIN1, HOOK1, NNAT, RBBP5, SPAG5, PDS5B, CCNI, FAM204A, PITX2, RASA1, WIPF2, VPS26A, RPS21, NDUFB11, CEP19, PFN4, ARIH2, CALM1, PMAIP1, BTG4, LDHA, FAM114A1, STYXL1, MCTP1, SLC7A11, GSTA4, ACTL8, COMMD7, RAMP2, FAU, ARMC1, HIKESHI, SNX9, LAGE3, CRISPLD1, GCNT3, ZNF711, KRT19, ERO1A, MAP1B, CCT6A, SALL4, CSF1R, SH3GLB1, CDKN3, UTP6, PHAF1, OSBPL10, PNKD, IQSEC1, LRPPRC, CAVIN3, YWHAH, DYSF, SHKBP1, B3GNT4, KRTCAP3, BRCA1, C22orf23, FBXO25, FBXO15, KIF9, HSD17B10, NME1, SYAP1, BOLL, PSMA7, CCT2, HJURP, STRA8, CHD1L, SH3KBP1, SPTBN5, DDX24, ATOSA, RIF1, A4GALT, POLD2, TMEM106C, SNRPD1, SLC7A3, ZNF446, CDCA7, HNRNPA1L2, PRPS2, RUVBL2, CFAP251, SLC66A3, C16orf95, EML6, AAMP, UBE2D3, DIP2C, TMEM123, ANKRD7, MTCH1, NSFL1C, RBM44, MAT2B, GCAT, PGRMC1, MRFAP1, EIF3K, MDH1, SRPRB, SGF29, FIBCD1, NMRAL1, DAAM1, EFNA1, ITPR1, GDAP1, ALPL, BAALC, EEF2, CRIPT, GSTK1, ZNF606, SDC1, UBB, RRAS2, TBC1D7, VAPA, SMIM30, PRKACB, EIF2AK2, RPS10, BIN1, RPS27L, MAGI1, MKI67, MRPL16, HMGA1, ALKBH2, DTNB, RPS2, CYP19A1, L1TD1, NDUFB9, SASS6, SPART, ADTRP, ANKRD62, MAGOHB, CPT2, DDAH1, ERICH1, DMD, LIMK2, LRRC34, ULK4, MEIS2, TMEM116, CELF2, MACF1, TEX101, DCTPP1, NDC80, MIEN1, AKAP1, SGK1, PRPSAP1, UBE2T, GMPS, RPL15, RASSF3, SNRNP25, TRAK1, PLPPR1, PRDX3, CACNA2D1, ADISSP, NFKBIA, FSTL1, ODF2L, NDUFB4, POGLUT1, GDE1, CHMP2A, PPP4R4, ZFC3H1, SF3B5, CFD, CDH1, GSTM3, ABCA5, MOV10, PTPRK, SPTSSA, EMG1, LRRIQ3, EI24, ARL1, ID1, PSD3, TERB2, SIL1, TERF1, TRIM77, PLK1, CHN2, UPP1, FLNA, RPL27, DHX40, ADCY5, NFKB2, TUBA1B, SENP6, IFT88, YIF1B, FKBP3, SEC24D, PTGES3, FTCD, SKP2, TGFA, ZP3, KDELR2, SRR, PTPMT1, UQCC3, BBLN, YEATS2, FAM178B, PGLS, DNAH9, DGKH, HIGD1A, RPL18, HIGD2A, XRCC5, STOML2, RPS11, ECH1, PRMT1, COXFA4L3, MATR3, SEC11A, GTF2B, CCND1, MXRA7, COMMD10, ALDH9A1, TET1, FYTTD1, GNB4, COL22A1, FAM117B, NDUFB7, CLPTM1, CALM2, ABHD2, DENND11, RPS15, NUDT9, TPM2, MSL1, EIF2S2, HSPA5, ACTG1, SYCP1, FDXR, HHAT, SLC71A1, SHOC1, LAMP2, NCK2, ATG14, HMGB3, UBE2Q2, MAST4, VPS35, CBFA2T3, ASF1A, TP53I13, CEP72, HSPA14, DMC1, RFX5, POLR3K, GET3, HDHD3, ASZ1, CUTA, HORMAD1, YWHAE, KLHL8, SH2D4A, ISCU, CNN2, THRSP, IGFBP2, NGRN, CYP26A1, CTSA, SYCP2, TSN, SPRY1, ZNF318, TPR, NLRP5, SLC38A8, JOSD2, PTPRU, CCZ1, GDF9, CBX3, REV3L, SYCE2, ESX1, HMBS, ZER1, RPL18A, PDGFRL, DEF8, RPL29, NIPBL, SENP1, ZCWPW1, ATP6V0B, TMEM98, MAU2, CAMK2G, SPATA6L, ZC3HC1, CIBAR1, TP63, RPL27A, ITGA5, HOXB5, GKAP1, FBXO16, CALU, PARD6B, DCDC2, LYST, RBBP6, POLN, FDPS, NOSIP, PPOX, SYNCRIP, NUP188, ZMAT1, TUBA1C, LRRK1, RBKS, CLUH, TANK, SOD1, MIPEP, TAF9, GALK1, SH3GL2, JAK1, SLC35F2, RPLP1, SAE1, HSPA4, IQCB1, NCOA5, POC1B, SUPT16H, LGALS1, CNTLN, MPST, LCA5L, RPL5, RRP36, GAS2L3, RPS3, TMEM256, LOC728743, SETX, ELK3, PWP1, MEGF9, TSEN34, PTCD3, TCEAL3, SHQ1, NOBOX, ATP1B3, NDE1, C1orf146, CCNI2, LSM2, CNTN4, GPLD1, ZBTB35, DDX19B, NDUFA7, TRAPPC2L, SYCP2L, LRRC17, FAM13A, SLC25A31, NSMCE1, CDH2, ZNF652, CNDP2, VAV3, MPP2, COPE, PAFAH1B3, CHD9, RCAN3, SF3B2, RNF168, P4HA3, CCT3, MTRFR, NR6A1, RAB3IP, ARMC8, ZGLP1, MAGT1, EFCAB10, HSP90AA1, RPL39, DPP6, EIF5B, FIGLA, MZT2A, EPSTI1, RTF2, ZRANB2, SLC6A20, CHP1, RHOB, TK1, FBXW12, P2RX4, CCDC83, CCNB1IP1, KNL1, ADSL, TUBA3D, TUBA3C, FEZ2, RACK1, CST6, YPEL1, TMEM14B, PLCG2, RGS22, NMI, COL17A1, LONP1, NCAPH, METAP1, C9orf43, NUDT11, FZD6, CDC42SE1, INSC, KCTD19, RBM3, RAB5A, GPI, POMZP3, ZNF503, CTRB2, CAPN12, MCM2, UQCRB, PAGR1, NFAT5, GNG4, C19orf53, SHCBP1, CFL1, GPX4, RWDD2B, CLNS1A, EWSR1, KIF5B, FBXO32, SMS, UBE2E3, ANP32E, PSMB4, DLX6, TBCA, APRT, EFCAB13, VBP1, KANSL2, SPESP1, SLF2, C1orf105, ZNF622, TWF2, UNG, NCAPD2, ME2, LIMS2, CTPS1, RPS26, ZNF44, HYLS1, BPTF, NGLY1, UBE2G2, GDPD1, SVIP, VPS29, MTREX, MAD2L2, IDH2, ELOVL6, CADPS2, AKR1B1, SERINC2, RNF181, TMCO1, DRC9, CCDC88A, ANKRD31, KDM6A, GORASP2, ZNF681, AK7, AFG2A, HSPA8, RNF34, FAM161A, EFCAB5, KIF20B, DNAJB9, SPEN, LBR, DMAC1, RANBP1, LMO7, CCT6B, RNF138, STARD6, RPL8, NME4, ATP6V1F, SERPING1, FAM227A, PTMA, NASP, GMNN, SNRNP40, DUSP9, POLE4, SPATA22, CTSD, ARF5, KPNA2, PREP, TMEM107, SLC20A1, PFKP, RSRP1, WWOX, OBSL1, OSBPL3, AAGAB, DCK, ACO1, TPO, HAUS4, NDUFA9, TBC1D28, RNF19A, USP6, PSAT1, MEAF6, GOPC, MICAL2, ANHX, NCBP2, TMEM11, PARK7, TBCCD1, ATAD5, NMT2, ZNF804A, SERP2, THAP10, H1-4, SNU13, CENPK, FBL, STIP1, PSMA2, DEDD, GPAT2, SLC8A1, RPS23, MRPL41, NRIP3, MTX2, DNAH3, DMRTB1, BCKDK, CHIC2, PFN2, BORCS7, EXOSC8, HK1, SDHD, KDM2A, PRR11, TUBA4A, SPR, NR3C2, FHOD3, SRM, UNC13C, TMED3, SNAPC1, ARHGEF10, STMN1, SMC6, CFAP96, TUBB2B, TRAFD1, DPYSL2, CYFIP2, PARP6, SLIRP, CCDC6, PSTPIP1, SERF2, BLVRA, EPCAM, TRAF2, REX1BD, COPS7A, BRMS1, MAGEB3, TPM3, HELLS, TIMM17B, MFAP3L, NUDT21, SLC29A4, PHEX, SEC22C, NAA25, RAD9B, PPP2R1A, APIP, UNC50, PSMB5, TENT5C, ATP5MC2, PNN, B3GNT2, STK31, SPCS1, INCA1, KIF21A, TDRD5, ABCA1, IL13RA2, C6orf52, COMMD4, TBX3, ABCF2, CAPZA1, FBXL20, GNG5, SLX4IP, SMIM14, ADD2, NUDT14, CFAP206, ABHD11, C5orf47, EPB41L3, EYA3, AHI1, UBL7, PRR19, FIS1, CUL5, RPS19, FAM53B, HSPA4L, ZFP64, VLDLR, TIMM29, MRPL34, RPL37, NUP107, SPECC1, KLHL21, HLTF, TMEM255B, FOXP1, MB21D2, AMBP, MYO6, CARHSP1, CEP57L1, TESC, PDE8B, WDR1, PHIP, RUVBL1, N4BP2L2, CEP250, SFR1, DYNLT2B, KIF13B, RNF14, ABCE1, TUBA1A, M6PR, FASN, RTCA, PKP2, DYDC1, TRMT44, EZR, CISD2, PSMC3, PPIG, MSH4, DYNLT3, NUDC, CDK4, MCM5, RNF20, BEX3, SHISA5, ERO1B, LHFPL2, RPL30, KLF5, NAALAD2, MPG, PGAM1, DDX18, CCND2, PSIP1, PUS7, EDF1, VCP, CLMB, NID2, PHYHIPL, DMRT1, PEX1, PCYOX1, GCNA, LACC1, CLSPN, SEL1L2, TMEM230, BMPR1A, RPS18, COMMD9, EIF3F, ATP6AP1, MORF4L1, IDH1, EYA2, ST13, DMRTA2, SNRPA, GINS1, RNF212B, FBXO5, BLOC1S1, IFT57, LUZP4, LRRC36, NFATC3, SPATA4, CSRP2, HCFC2, NHP2, MAPK12, TAF5, MYBL2, NDUFA12, ANO10, SNW1, CHORDC1, CDC45, ANK3, STX18, LYRM1, GAPDH, MTAP, PFDN5, BCAS3, ITGBL1, LRWD1, CFAP97, AFF1, CDKL2, MRPS26, CFAP300, STXBP1, PET100, MANF, RPSA, RAB5C, BAG6, IHO1, ARHGEF33, BTAF1, PEX3, SMG1, TCP11, H2AC1, EIF4EBP1, FMN2, AMN1, SYTL3, TXNDC17, KLHL27, CEP120, NRG4, RHOXF1, RPS24, TRIAP1, IMP4, EAF1, SIGMAR1, UBE2F, SNX4, ARHGAP45, STAU1, KRIT1, S100A10, GLIPR2, REL, PRDX2, FBXW4, NANS, TMA7, HSF2BP, HSPA1B, SELENOH, COCH, UBE2C, PSMD1, C5orf58, TEX11, MTHFD2, C8orf88, ARL6, FAF2, RPL35A, TLE6, HLA-B, TRIM28, MTCH2, PSMA5, GALNT13, USP32, BID, DSCC1, TMEM70, TMEM17, RAB27A, SH3GL3, TAOK1, CBX1, KIAA0930, G2E3, DCXR, XRCC2, RPL31, RRP9, DPPA4, PAGE5, TTF2, USP37, DDX23, IMMP1L, SAXO2, ATPSCKMT, KIF11, CKB, GABRE, NDUFB6, TCTN1, EIF3L, RHOC, KMT2C, NEDD4L, COX7A2L, JAG1, COTL1, VDAC3, FARP2, MFF, SMYD3, RPL19, SSR4, DDHD2, CCDC66, HTATIP2, COX4I2, DYNLRB1, YIPF1, ATP5PO, ATAD3A, SATB1, CYP20A1, ZFR, EFCAB7, STK24, LRRFIP1, COQ10B, CDC5L, TBCD, SND1, ERC1, TGS1, LYRM9, CCDC93, NAPRT, ALDH1A2, SYTL2, RDX, SLC39A4, TMEM80, EPB41L4A, MAPK13, UBL4A, MCUR1, ATPAF2, ALDH5A1, RPS12, DCTN1, PGM1, SPTLC1, RNF32, ACOT4, ZHX3, CDC6, ACTL6A, CD63, TRIB3, RPL35, RBL2, ANKRD36B, GIGYF2, DNMT1, TMEM25, MCRIP1, PSEN2, ZDHHC2, SERPINB9, UPK3B, GLB1L2, ABLIM2, HDAC2, MCOLN3, PTRH1, GRWD1, NLRP7, PDE6D, EXO1, CDK2AP1, RAD17, SLC25A5, TNIP1, TGM7, RAB28, ARHGAP10, TPTE, COG4, PRAME, ITGB3BP, ETFB, EIF4A2, MVP, H4C3, SAP30, REC8, POR, TJP2, TXLNB, RPL34, SIX1, BAIAP2L1, NRXN3, MCM4, ATIC, TIPE3, ENHO, RPL36AL, RPL26, RNF187, GOLT1B, ARPC3, PTK2, SELENOW, CPT1C, TBC1D5, PFN1, WEE2, GLIPR1L2, PNLDC1, ACTN1, CABLES1, CCT5, PTMS, RPL22, NEIL2, MAP3K11, H3-3B, THAP7, DUT, MND1, PLEKHB1, STRADB, ATP5F1B, SLC37A4, ATP5MC3, TXN, GLRB, LSM4, MSI1, CLEC16A, CKAP5, RIBC2, OARD1, EIF3H, ELAVL2, C18orf54, CENPU, HSF2, NUTF2, RRM2, MIIP, SYTL1, CIB1, CCDC110, PGK1, NUF2, SYCE3, HMCES, RPS5, SLC35A4, CD55, SYCE1, SLC9A6, NSUN5, PDHA1, SERINC3, DMRTC2, PTRHD1, DEPDC1, MEI1, HINT3, API5, GSTZ1, NTHL1, NDUFS4, NENF, TUFM, LUZP1, CCDC85C, CREBBP, CCM2L, SKIL, PCM1, AP2S1, CNTNAP2, APEX1, MSMO1, SAR1A, RNASEH2A, PITHD1, HFM1, TMEM120B, CMC2, PSMG4, CSTB, PDPK1, RYR3, PCID2, MEGF11, CFAP58, HEXIM1, TIPRL, TMEM14C, ID2, MISO1, FANCI, OOSP2, RC3H1, NDUFB2, HDAC6, RUFY1, SFT2D2, ZCCHC9, SHLD1, ISYNA1, SLC35G1, ASH1L, MOSPD1, CUL1, TOR3A, SDCBP, TESMIN, CAST, S100PBP, ALKBH7, HDAC8, PIP5K1A, H2AZ1, SIGIRR, DENND1B, RPS13, DDX39A, ELOB, PDCL3, DIS3L, RPL14, DYNLL1, DNAH11, EGFL7, SDHB, POLK, NAP1L1, DLK1, SYPL1, SSU72, MED14, ZPBP2, NT5DC1, RCN3, PBK, NSG1, TMSB10, GLRX, RPL13A, ZNF215, CTSW, PEBP1, BCAS1, USP2, ZFP36L2, RELN, SMAP1, SMC1B, SAP25, SCGB3A2, CALHM6, COX5B, ZNF28, CCDC124, GLB1, WASF1, ANXA2, OS9, ABCD3, GPX3, PCDH15, NACA, LSM14A, ARHGAP5, LPCAT2, UBXN11, BMPR1B, CASP7, SPCS2, CD74, MDK, FBLN7, IFI30, FAM9C, CRYZ, POLE3, PPP1R14A, ARHGAP18, ADAMTS17, SPTBN2, PKD1L3, SMARCA1, TMED2, ITGAV, ARPC1B, SLC29A1, DNAAF9, BBS7, CTSH, TRMT1L, CD59, PRXL2A, HERC5, FLYWCH2, UQCRC1, RPS14, AGO2, COX6B1, COPZ1, EIF2S1, CLIP4, MED7, BTBD10, HMG20B, THRB, PBX1, ZNF57, TAF12, ZIC1, CCT4, DZIP3, BMPR2, RPS8, HSP90AB1, FAM107B, RBMX2, ANXA7, BCAP31, TIAM1, FUNDC2, UBXN8, KDM5A, PTPDC1, CIART, PCGF5, IFI16, WDSUB1, PKP4, DDX50, KIF22, ERICH5, RGS14, CCDC152, HMGB2, NIPA1, LOXL2, KMT2A, BCCIP, DNM1L, PPP1R11, TUBG1, THEM6, CHLSN, QPRT, EBP, CSMD3, RPL10, TBC1D1, FGGY, AFAP1L1, ATP5MC1, PHF13, HMGN3, CIMAP3, HOMER2, WDR47, TBR1, POLR1H, SARNP, AP2M1, CNTRL, PPP1R36, OAZ2, TLN2, FDFT1, RRM1, ATP6V1C1, IMPDH2, MAP1LC3A, GRN, TRUB1, ESCO2, SLF1, CAP1, CALR3, OXR1, PA2G4, STRIP2, AGTRAP, GABARAPL2, MPC2, PRDX4, ARL2, RBM41, YTHDC2, ACOT7, JADE3, RFX6, DUSP23, GNS, RAB3GAP1, SERTAD3, RPS16, CDK1, MVK, EPHX1, SCML1, IDH3G, RAD21L1, CXCL12, PRDM9, CDT1, P4HA2, EEF2K, CRISPLD2, MCMDC2, THRAP3, LAMTOR3, LIMA1, FAIM2, C20orf96, WARS1, STX8, PDLIM1, CHN1, MAB21L3, FARP1, BANK1, NMU, HMOX2, PDCD5, BTG3, SPMIP5, SHMT1, REXO2, TRAF5, MYO7B, RPL6, PARP1, NDUFA2, RPN1, TCL1B, JARID2, MED31, HESX1, WNK1, PIGP, TDRD1, PDHB, HYCC1, PTTG1, ZNF541, EEF1AKMT2, ALG13, CDK5RAP3, KIF1A, RBM6, SLC25A11, CCNE2, NSRP1, MEIOB, NOL8, GOT2, CLDN10, SPC25, RUNX1T1, CHEK2, HMGB1, HINT2, TBPL2, THTPA, CAPG, CCDC181, GRIK2, KHDC1, PSMB1, SLC25A26, OXT, BAG2, RUFY3, MAP3K13, VKORC1, SPAG6, BUB1B, TIMM50, NDUFA13, RPL4, MARCKSL1, SEPTIN7, JPH2, GPAA1, BSG, EEF1A1, EIPR1, C1QBP, RBM15, RLF, SRRM2, AK4, HSPD1, RPS27, WDR54, RPL23A, TGFBR3, WFS1, SLC25A17, ABCC9, TXN2, CKS1B, CFAP276, POLR2G, HHEX, GSAP, NLRP9, RCN2, RBMS2, SLC7A8, FOXK1, SH3BGR, ADIPOR1, PTOV1, RECK, PNPLA4, RPL41, TBCB, ITGB1, CACYBP, RPL10A, PSPC1, ZCCHC17, UBA5, SRP9, CHGB, ZNF428, GIPC2, HEY2, SYCP3, MPV17L2, PSMD6, PIM2, NONO, RARG, GOLGA7, NLRP11, SNX11, CCDC90B, VRK1, GNG12, EIF4ENIF1, PHF7, IL32, ABCC4, AHCY, GCNT2, BORCS5, RTKN, KLHL42, TRIP13, TRIM6, ATAD3C, PDLIM7, SYNGR4, TUT4, AGBL4, RPLP0, NOLC1, COLGALT1, CIT, GPT2, SMIM20, BRDT, IGF2BP3, ARMC2, TYRO3, SAP18, NPFF, RPS25, DNAH10, KIAA1549L, MXD4, SNRPE, CASP3, SCD, CCDC88C, METAP2, APEH, MBD1, C14orf39, PINX1, TEX30, MAN1A1, MCC, C10orf88, NDUFAF3, CXorf58, LYAR, SLC23A2, LDHB, ACAA2, ZNF587B, AURKA, MLH3, RIOK3, MLF1, SLC37A1, SNX10, SETD9, HIPK4, BNC1, PAFAH1B2, PSMD10, TCEAL4, MYO1E, IGSF11, FRMD3, CHD2, GATM, ACOT2, PLEKHM2, HEXB, CTNS, SLC4A1AP, IAH1, LDHC, KPNA7, PIH1D2, HABP2, RPL11, LCLAT1, HERC2, SMARCA2, PSMA8, TP53BP1, CABYR, ANKRD36, PHF8, TOP2A, RPS3A, SMIM15, BCLAF1, CENPF, SMCHD1, ECI2, TMEM232, DDX4, PPA1, CAPRIN2, GCA, RALB, BRD8, CALCOCO2, POLR2J, COMMD8, DAZAP2, AAMDC, ST3GAL4, KLF4, TPD52, RAN, SIVA1, LAPTM4B, AKAP9, KLHL7, STRAP, ZNF706, YIF1A, LSM7, CLUL1, LAMA2, PON2, NEFH, FKBP6, PATE2, NLRP2, CTNNAL1, MDH2, STAT1, GSDME, MCM3, PRKAG2, ZNF280B, COPB2
Column: pgen.1009773.s006.xls-st1_2-gene_name
Caption: (fDEGs) for each fCL (pair-wise analysis, filtered for p_adjusted < 0.05, pct_1 > 0.6) (**S1 Table**)  Differentially expressed genes during human female meiotic prophase I.(XLS)  Click here for additional data file

Paper: PMC8428764 (part 1 of 4)
